Paper: PMC6936680
Gene lists read by software from the paper's tables and supplementary files (Rummagene). Names were converted to human gene symbols, whatever the organism studied; row order is not kept.

Column: pnas.1916019116.sd02.xlsx-Sheet2-Name
Genes (51): DIRAS3, CYP2J2, TRAPPC9, PLAGL1, PRKAG2, ZFAT, DNMT1, VSTM5, N4BP2L1, ZNF396, SLC4A7, SNURF, L3MBTL1, ZNF331, ZNF597, PCK2, HECW1, INPP5F, FAM50B, SCIN, WDR27, SNU13, GRB10, THSD7A, LIN28B, MCTS2, ST8SIA1, CLDN23, MEST, FAM174B, CMTM3, NAP1L5, IGF2R, PEG3, PEG10, AGBL3, RB1, ZC3H12C, GLIS3, RGMA, MCCC1, JMJD1C, TIGAR, ACCS, BLCAP, PDE4D, HTR5A, KLHDC10, VWA2, IGF1R, ZFP90
